Gene lists read by software from the paper's tables and supplementary files (Rummagene). Names were converted to human gene symbols, whatever the organism studied; row order is not kept.

Genes (8): C5 C3 C7 C12orf57 C6 C9 C4A C2
Column: CHEM-32-e71333-s001.pdf-8-Unnamed_0

Paper: PMC13660484
